Gene lists read by software from the paper's tables and supplementary files (Rummagene). Names were converted to human gene symbols, whatever the organism studied; row order is not kept.

Genes (10): CABP1 COX6A1 HNF1A MLEC OASL P2RX4 P2RX7 POP5 PXN SLC16A9
Column: 41065_2025_Article_408.nxml-Table_2-Role

Paper: PMC11907814
